Gene lists read by software from the paper's tables and supplementary files (Rummagene). Names were converted to human gene symbols, whatever the organism studied; row order is not kept.

Genes (8): BAG3, BIRC7, CDH6, DAPK2, FOXK2, LDHA, LHPP, PCNP
Column: 12967_2023_Article_4265.pdf-3-Agent

Paper: PMC10290383
